Source: Rummagene, which extracts columns of genes from supplementary tables. Genes are given as human symbols even where the study used another organism, and not in the table's order.

Genes (20): TMPRSS4, EGF, AGR2, FGF1, BMP7, VEGFA, WT1, TCF21, VCAN, ESRP1, LOX, TNFAIP6, FAM169A, CTSV, SIM2, GATA3, HS6ST2, IGFBP3, L1CAM, ELF5
Column: PHY2-5-e13305.nxml--ENSEMBL_ID; PHY2-5-e13305.nxml--Symbol
Caption: literature (Zhang and Ma 2012; Zaravinos 2015). The respective results are shown in Table **3**  Differentially expressed microRNA (mir)P valueCDH1ZEB2ZEB1CTNNB1AXLMMP14SNAIL1HOXD10TIAM1PDCD4TPM1RHOACDH2CLDN10CLDN16CLDN19TGFB1

Genes (17): CLDN19, TPM1, CDH1, CLDN10, PDCD4, CDH2, TGFB1, ZEB1, SNAI1, CLDN16, CTNNB1, HOXD10, TIAM1, AXL, MMP14, RHOA, ZEB2
Column: PHY2-5-e13305.nxml--Unnamed_5; PHY2-5-e13305.nxml--Unnamed_6

Paper: PMC5471444
